Paper: PMC5850217
Source: Rummagene, which extracts columns of genes from supplementary tables. Genes are given as human symbols even where the study used another organism, and not in the table's order.

Column: hru-16-0017-r1-supptable2.docx-0-Biomarker
Caption: Click here for additional data file
Genes (8): MLH1, TCEAL1, PTEN, MSH2, MSH6, CDKN2A, PTGS2, BCL2
